Paper: PMC12220578
Gene lists read by software from the paper's tables and supplementary files (Rummagene). Names were converted to human gene symbols, whatever the organism studied; row order is not kept.

Column: 10194_2025_2090_MOESM1_ESM.pdf-0-x
Genes (6): BIRC3 AP4E1 ADGRE2 GTF3A CCR7 RPLP0

Column: 10194_2025_2090_MOESM1_ESM.pdf-1-Unnamed_0
Genes (19): TPST1 PRELID1 ARL17B HDGFL3 LIMK2 CCT6A KCNQ5 PLAC8 CD68 CAMLG EXT1 AHI1 RPL13 SLC9A9 WDR45B LPL ELP2 ZFP36L1 TRIM56

Column: 10194_2025_2090_MOESM1_ESM.pdf-3-x
Genes (29): EXT1 LPL CCR7 RPL13 RPS6KA2 TPST1 RPLP0 PRELID1 ELP2 CCT6A LIMK2 AHI1 GTF3A CAMLG HSD17B12 BIRC3 CD68 HDGFL3 ZFP36L1 PLAC8 SLC9A9 TMEM50A WDR45B AP4E1 ST6GAL1 KCNQ5 ADGRE2 DENND5A TRIM56

Column: 10194_2025_2090_MOESM1_ESM.pdf-5-X
Genes (14): GTF3A CCR7 AHI1 ST6GAL1 BIRC3 WDR45B PLAC8 RPS6KA2 AP4E1 CCT6A CD68 ELP2 RPLP0 ADGRE2

Column: 10194_2025_2090_MOESM1_ESM.pdf-6-Unnamed_0
Genes (15): EXT1 TRIM56 ZFP36L1 TMEM50A HDGFL3 KCNQ5 LPL CAMLG TPST1 RPL13 SLC9A9 DENND5A HSD17B12 PRELID1 LIMK2

Column: 10194_2025_2090_MOESM1_ESM.pdf-8-x; 10194_2025_2090_MOESM1_ESM.pdf-11-X
Genes (21): GBP1 APBA2 AP4E1 RUNX2 BCL11A ABCB4 ME1 SCMH1 CEP128 CENPK HSD17B12 PDGFC SLC2A3 FRY MICU1 ACADVL SORL1 GNLY KLF12 RPL13A GPI

Column: 10194_2025_2090_MOESM1_ESM.pdf-9-Unnamed_0
Genes (9): MED19 RETREG1 S100A10 PPP4C ADCY9 SCIMP GHITM IFI16 VOPP1

Column: 10194_2025_2090_MOESM1_ESM.pdf-10-Unnamed_0
Genes (10): GHITM S100A10 IFI16 MED19 VOPP1 RETREG1 PPP4C ADCY9 DCAF12 SCIMP

Column: 10194_2025_2090_MOESM1_ESM.pdf-12-Unnamed_0
Genes (11): PPP4C ADCY9 HLA-DQA1 SCIMP GHITM VOPP1 RETREG1 MED19 IFI16 S100A10 DCAF12
